Paper: PMC7458399
Source: Rummagene, which extracts columns of genes from supplementary tables. Genes are given as human symbols even where the study used another organism, and not in the table's order.

Column: BST-48-1569.nxml--Pol_II
Caption: TBP and TFIIB [12,20,23,25], as well as transcript cleavage/elongation factor TFIIS (Figure 1 and **Table 1**)  Evolutionary conservation of RNA polymerase subunits and general transcription factorsRPB1RPB2RPB3-11 fusionRPB5RPB6RPB7RPB9RPB10-FactorVETF-LVETF-STBPTFIIBTFIISNPH IVTF/CE
Genes (9): POLR2I, GTF2B, POLR2F, TBP, POLR2L, POLR2A, POLR2G, POLR2E, POLR2B
